Paper: PMC11534203
Gene lists read by software from the paper's tables and supplementary files (Rummagene). Names were converted to human gene symbols, whatever the organism studied; row order is not kept.

Column: pone.0313121.s001.docx-0-ABCA4
Genes (544): UNC45B, HSF4, RBP3, NAGLU, SSBP1, MITF, CFH, P4HA2, LRPAP1, P3H2, EFEMP1, CRB1, KCNJ13, COL9A1, SHH, MMADHC, TTLL5, PITX3, SOX5, ASXL1, IDH3B, RDH5, NEK2, RPGRIP1, PXDN, RCBTB1, SLC39A5, GJA8, BBS2, UNC119, TPP1, PPT1, MVK, SGSH, GRK1, CTNNB1, RAB28, MFN2, ARHGAP31, GDF6, ARSG, MIP, CBS, AGK, GNB3, IPO13, MYOC, PLA2G5, EYA1, ARMC9, RS1, ERBB3, MKS1, GCNT2, NDUFAF7, LAMB2, FRAS1, ATF6, MAB21L2, CNGB3, HMGB3, IFIH1, WDPCP, NAA10, ZNF408, ZEB1, WHRN, LSS, COL18A1, PEX2, IMPG2, SALL2, SIX6, IFT74, FGFR3, TCTN1, HARS1, PANK2, EXOSC2, PRIMPOL, OTX2, NEK8, LYST, CDHR1, ANTXR1, KIZ, SOX2, MAPKAPK3, BSG, SALL4, FOXE3, TULP1, TACSTD2, TAMALIN, PGK1, PRPF4, DTHD1, CLDN19, IFT27, ELOVL1, DNMBP, B3GLCT, NRL, MYO7A, ASB10, NMNAT1, BMP4, RLBP1, SLC45A2, BBS12, ADAM9, ZNF644, CNGA1, CRYGC, CC2D2A, ADAMTS18, B9D1, GALM, USH1C, CRYBB2, ARL2BP, ABCB6, ADIPOR1, CEP78, KRT3, FOXC1, TUBGCP4, CNGA3, ELOVL4, PRDM5, GPR143, CFAP410, PEX26, TMEM138, CNGB1, TUBB3, ARL13B, CEP83, CRYGD, OPA3, OPN1LW, SEMA4A, TREX1, B3GALT6, BBIP1, SLC4A11, CEP41, GNPTG, TRNT1, TEAD1, WDR19, PRSS56, TCTN3, TOPORS, TYRP1, IFT54, SCAPER, CTNND1, IFT140, IQCB1, HPS4, COL2A1, FSCN2, TGIF1, COL8A2, VCAN, CRYGB, USH2A, LOXL3, GRM6, SLC38A8, ABCC6, LRIT3, OCRL, YAP1, LRP2, PACS1, PROM1, WFS1, PCYT1A, PAX6, SLC16A12, RTN4IP1, CSPP1, DHX38, WASHC5, CCT2, TMEM231, TEK, HMX1, TIMM8A, RAX, FRMD7, CDH2, CEP290, BFSP2, LCA5, CFB, TMEM107, KIF7, RIMS2, RGS9BP, AFG3L2, ABHD12, MAF, BEST1, TCF4, YME1L1, GUCY2D, TIMP3, KIF21A, CLN8, HPS1, NEUROD1, KIAA0586, PIGL, GUCA1A, PIK3R1, AIPL1, CERKL, MYO5A, RAB3GAP2, BMP7, IFT38, IGBP1, SIPA1L3, ATP1A3, INVS, VAX1, TMEM98, OCA2, P4HA1, LZTFL1, COL9A3, NIPBL, EPHA2, ACTG1, CLCC1, POLR3B, GLIS2, SLC24A5, SIX3, CFAP418, PRPF6, DRAM2, CTSD, CRYBB3, TSPAN12, TMEM67, TUBGCP6, NYX, PDE6C, GSN, PDE6H, PAX2, GJA3, GZF1, RPE65, FBN1, SLC24A1, ASRGL1, ZNF513, BBS7, CEP104, FREM2, INPP5E, TFAP2A, GUCA1B, SAMD11, NPHP3, SNRNP200, KRT12, REEP6, LCAT, AP3D1, PDZD7, PRPH2, TUBA3D, MERTK, TCTN2, C1QTNF5, COL4A1, RBP4, MFSD8, SLC7A14, OR2W3, VSX1, MAK, VSX2, POMT1, LTBP2, TUB, RGS9, IDH3A, IFT81, USH1G, POMGNT1, PHOX2A, SCO2, HGSNAT, CYP4V2, GALK1, KLHL7, CHST14, CPAMD8, CIB2, ADAMTS10, NR2F1, TENM3, ADGRV1, GRN, ATOH7, FAM161A, SAG, AHR, PNPLA6, COL25A1, UBIAD1, CEP164, CLN5, NDP, NPHP4, SLITRK6, TCOF1, PRPF3, DKC1, SLC25A46, CHST6, RP9, LIM2, CRYAB, CEP250, FYCO1, KIAA1549, ALDH18A1, IMPDH1, KIF11, CACNA2D4, EPG5, COL11A1, GFER, RP1, TMEM126A, IFT43, CRYAA, RP1L1, ADAMTS2, HK1, HPS3, CRYBB1, HCCS, CA4, KERA, TGFBR1, TYR, MLPH, CHRDL1, CDH3, C3, BBS9, DCN, DNM1L, LRRC32, PIKFYVE, GJA1, RD3, CWC27, RGR, OAT, OPA1, BBS4, AP3B1, ARL6, TMEM237, CLN6, CARS1, CHD7, TMEM216, CPLANE1, VPS13B, ALDH1A3, JAG1, USP45, GPR179, EYS, TRIM32, TNFRSF21, NBAS, CLN3, SC5D, FTL, MTTP, BLOC1S6, ADAMTS17, GLI2, ROM1, DTNBP1, FBN2, GDF3, MFRP, ZNF469, BLOC1S3, CLRN1, PAK2, FKBP14, GRHL2, TRPM1, KATNIP, DOCK6, DPYD, CHMP4B, RIMS1, BBS10, SMOC1, PHYH, ACTB, NHS, FOXL2, ARL2, PRPF8, PCARE, STRA6, TTC8, FREM1, TGFBI, PLOD1, SPATA7, SUFU, CTNNA1, TBC1D24, ELP4, CISD2, HPS6, CTSH, GNAT2, ACO2, OFD1, ALMS1, RP2, CRYGS, RDH12, CRYBA4, IFT172, PLK4, CTDP1, CEP120, RHO, PEX1, NR2E3, CRYBA1, PCDH15, PDE6D, VIM, ALX3, ADAMTSL4, PITX2, IMPG1, CNNM4, BBS1, JAM3, GRIP1, SRD5A3, DHDDS, CHM, ZNF423, PITPNM3, LAMA1, PEX7, LEMD2, CFI, C12orf57, BCOR, AHI1, CDH23, RARB, MYCBP2, POC5, TDRD7, ARL3, XYLT1, OPN1MW, CAPN5, SLC33A1, MKKS, EPHB2, EMC1, LRP5, PLOD3, TGFBR2, SLC52A2, GNAT1, WRN, POC1B, LRMDA, OPTN, FZD4, OPN1SW, WDR36, PRDM13, PDE6A, ARHGEF18, ARR3, CRYBA2, RDH11, CRX, GALT, RPGR, PRPF31, COL5A1, BFSP1, NPHP1, CABP4, KIF3B, CYP1B1, PRCD, ACBD5, IRX5, COL9A2, B9D2, SPP2, SDCCAG8, KCNV2, FLVCR1, COL11A2, CPSF1, RPGRIP1L, SMS, RAX2, AGBL1, PDE6G, IFT52, ASPH, CACNA1F, HS6ST2, BBS5, DZIP1, OVOL2, FA2H, PDE6B, LRAT, AGBL5, PEX6, HPS5, TUBB4B
